Paper: PMC5833693 (part 1 of 2)
Gene lists read by software from the paper's tables and supplementary files (Rummagene). Names were converted to human gene symbols, whatever the organism studied; row order is not kept.

Column: 41419_2018_332_MOESM4_ESM.xlsx-GENE_LIST-Symbol
Caption: whereas M-CSF treatment resulted in 373 (30 upregulated, 343 downregulated) differentially expressed genes (Table **S3**)  Supplemental Table S3
Genes (358): MGAT3, IFT74, HES7, G6PC2, ETFA, FABP5, ANGEL1, VAT1, APIP, METAP1, ZFP36, PHACTR2, P4HB, RALGDS, RABL3, MDFIC, B9D2, IDE, TWF1, B3GALT2, GAD1, PON1, PRR3, RAPGEF2, CCL2, DENND5B, GIMAP1, APMAP, LGALS2, PXK, TTF2, VAMP3, PDE4D, MOBP, HIPK2, PEF1, CFAP157, EDNRB, TXNRD3, KRT7, SP140L, TMEM164, CDK17, SLC39A7, PBRM1, POGZ, ORC6, TBC1D8, MUS81, GPR157, HLA-DMA, DNAJC27, BTRC, FHAD1, ANGPT2, BACH1, NTN1, IGFBP4, SPNS1, NEDD8, MINK1, APRT, PDE4B, LAPTM5, TTC9, IFT88, GALNT11, WIPI2, ILDR1, CCDC69, OAT, SELENOO, BZW2, ST8SIA4, USP34, PLAGL2, UBE2D1, ATP5MC3, ASPA, ELK3, LGALS14, NME4, HBEGF, THRAP3, CCNG2, CBLN3, CKB, VNN1, PAXBP1, JAML, AARS2, AGK, UBAP2, CACNA2D4, NTNG1, FERMT1, ASMTL, HSD17B1, THBD, RFNG, EPB41L4A, PITPNM2, HLA-DQB1, UBN2, PUM1, RAB11FIP2, CMTM7, TP73, SIRT5, CRIM1, WIF1, TMOD1, USP46, DCAF8, CXCL1, RAP2C, CEP97, FANCL, LRRC47, POLR2F, PTCH2, ADAD1, RPAIN, GGT7, PPT1, PSMB3, CKLF, LMO1, TOR3A, FLOT1, P2RX6, ROBO4, ZNF777, HLA-DMB, SYNM, UBXN1, ACY3, TMEM65, CAMK2N1, CORO2B, ARMC8, PPARGC1B, CSNK2B, BAMBI, CCDC57, NAB2, TATDN1, FTH1, CSF2RA, MLH1, DOCK4, GZMM, PJA1, FOXK1, ZFYVE26, MAOB, DNAJC5, S100A14, ZNF276, PLEKHM1, TUSC3, APBB2, CIITA, CHMP2B, SORL1, VARS1, KLK3, CXorf65, BMP8A, ITIH5, RAP1GAP, TES, WNT5B, RFFL, IL4I1, ALDH2, PRND, HLA-DQA2, FCGR2B, SREK1IP1, ASB7, KCNIP1, SLC4A7, PPP1R11, DNAJA3, ZCCHC3, ZC3H15, HTRA2, FAM149A, MRGPRX2, WIPI1, CCNC, SFRP2, HIBADH, PLA2G2F, TEKT2, DHTKD1, HMGB3, GSKIP, CLBA1, CIB1, ADAM22, KBTBD2, KCTD2, GCC2, HLA-DOA, PDS5B, LTBP4, RTKN2, PTPRZ1, GRK5, AGAP1, NDUFC2, GPR68, CCR2, HOXB2, LSM14B, GRK4, TARP, TMEM116, TFDP1, FAP, NUP155, ZC3HC1, ATP6V0A4, ARHGAP10, CRELD2, ERC1, SPATA18, PFKP, TUBB4B, MYPOP, C1orf115, TPH1, ADCY3, CST6, HLA-DRB5, MERTK, ABCC6, SERPINF1, AGPAT3, CADPS2, SIPA1L3, SYNPO2L, PKHD1L1, CXorf38, PCGF2, SLC12A9, ALDH1L2, CLASP2, GPR85, FCRLA, RAPH1, NR1H4, VMA12, RNF5, CEACAM6, RCOR3, H1-7, GNAL, PRKAB2, SEMA4G, LRRC32, CEP135, SLC23A3, HLA-DPA1, ZNF404, CCDC174, TRAK2, ZNF275, MPP3, BTBD7, SERPINB2, PLA2G12A, KSR2, ACAP3, SETX, SLAMF7, CBL, SCLT1, SREBF1, SOCS3, CXCR4, FN1, CLTA, LAMTOR2, MYNN, PATZ1, NPHP3, ALPK1, DIAPH3, DGKE, CFB, CDKN1C, CLDN9, RASGEF1A, HTRA4, PSIP1, COQ8B, HLA-DRB3, ARHGAP25, KANSL1, GOLM2, THBS1, KCND2, ZNF141, UBE2E2, PRMT9, SPRED2, TADA1, KAT8, RPUSD3, ANKK1, MED13, FTL, ADAMTS6, TMTC4, KRTAP8-1, LCN1, RAC2, COG6, NRG1, CD160, VCF2, SNX21, STK11IP, NT5C3B, PECAM1, HPCAL1, PNLIPRP2, TRIM33, PTPDC1, ZCCHC12, TRIM22, USP4, RHOT2, RAP1GAP2, TRANK1, ELOF1, RNF215, TIMM23, ODAD4, ERBB3, TFF3, ANKMY1, NDFIP1, L3MBTL3, SLC43A1, ARVCF, POLR1F, PDHA1, XCL1, CTSS, FANCI, TMED4, NSD1, ZNRF1, RAB27B

Column: 41419_2018_332_MOESM4_ESM.xlsx-UPSTREAM_REGULATORS-Upstream_Regulator
Caption: whereas M-CSF treatment resulted in 373 (30 upregulated, 343 downregulated) differentially expressed genes (Table **S3**)  Supplemental Table S3
Genes (157): DUSP1, F7, TRG, CTCF, SELP, EBF2, CFB, ASB9, EBI3, ZG16B, F2R, EPHB4, NQO1, KLF4, VEGFA, TLR2, GH1, ZNF217, CD164, ACO1, AHI1, RNF14, ISCU, ANKRD17, ERBB3, CNR2, ERG, APP, ADCYAP1, TREM1, TGFB1I1, SHH, IREB2, HRAS, NCAM1, NEUROG1, ADAM17, NRG1, SOX4, FMR1, RGCC, IRX5, SMO, EPAS1, OSBP, KLF2, PRCP, EBF3, RGS2, EPO, IFNG, IGF2BP2, PLCE1, STAT1, SENP8, SPINT1, CITED2, PROC, MAPK14, PTGER4, SMC3, EP300, TNFSF13B, PRKAA1, PIM2, YBX3, CTBP1, TGM2, PA2G4, SETDB1, THBD, CXCR4, INSR, NCOA4, DYSF, MAOB, TRADD, TGFA, NUB1, RAD21, NFKBIA, CSNK2A1, RCHY1, AHR, GAPDH, AIRE, ERBB4, RAPGEF3, PRL, COL3A1, ZEB1, TGFB1, NRN1, LOXL2, INHBA, CD72, ZBTB17, CD40LG, ZBTB32, COL1A1, KRT3, COL5A1, TGFB2, BIRC5, IL13, MARCHF3, NFKB2, STAT3, F2RL1, ZNF140, SHC1, PHB2, TP73, PLCG1, PRR13, IL27, IL4, RARRES1, EGR1, HNRNPA2B1, PKNOX1, HMOX1, NBEAL2, MAP3K8, IGF2, SERPINB2, IL4I1, PBX2, PDCD6, EGFR, IL1RN, SEMA4D, IL19, VCP, ABCB7, IL1B, PRKAA2, EIF3E, EHMT2, CARM1, NDP, CSF2, IL10, WIF1, IL17A, MTA3, FTH1, WASL, SELPLG, EDN1, PLAU, RNF31, F2, TP63, CIITA, SART3, STAP2

Column: 41419_2018_332_MOESM6_ESM.xlsx-GENE_LIST-Symbol
Caption: and Dex co-treatment resulted in 190 (142 upregulated, 48 downregulated) differentially expressed genes (Table **S5**)  Supplemental Table S5
Genes (179): PDLIM4, LRRTM2, PLA2G2F, MINK1, SNX2, ITGAX, NUDT10, GZMM, SLC3A2, SPP1, TARP, CD163, SREBF1, VAMP3, ADAM19, ALPK1, TP73, PDS5B, AQP9, NAB2, TRAK2, IL7R, CBLN3, RAB11FIP2, RPL7A, DBN1, CD40, PRND, RNF215, NT5C3B, PRMT5, ZNF678, BLOC1S2, F13A1, PTCH2, HMOX1, TMEM65, SYNPO2L, GFRA2, BTBD7, PTPDC1, ASB7, EFCAB14, TMOD1, RASGEF1A, SENP2, USP34, HIBADH, IL1R2, ITIH5, RARA, PNMA1, STAB1, INAVA, CCL18, SIPA1L3, PFKP, PJA1, EVL, RAB27B, SNX21, TEKT2, ARMC8, TXNRD3, PLEKHO2, NPHP3, STYX, FHAD1, FCGR2B, TRIM33, CXCL2, AQP3, HCAR3, ENC1, AGK, MDFIC, ANKRD33B, DPAGT1, EMB, TMTC4, AGAP1, RMND5A, PBRM1, SUMO3, HTRA4, G6PC2, F7, ARHGDIB, SCLT1, TWF1, FAU, L3MBTL3, GRK4, KLHL7, VOPP1, LILRB1, ZNF777, SREK1IP1, NME4, FAM111A, CCND2, VAPA, ZNF141, SWT1, ATP5F1E, CXCL5, ATP1B1, WIPI2, ADAM23, TADA1, PLEKHM1, SPNS1, CYP3A5, TAGLN2, NME2, PRMT9, CD1A, GZMK, DNAJC21, SIRT5, RPL28, LITAF, P2RX6, SNED1, CCL3, MAP3K6, GIMAP1, SLC37A1, MPP3, CAPN5, CCL24, VNN1, MOBP, ODAD4, SLCO4C1, METTL18, NTNG1, ZFYVE26, PRKAB2, GRK5, MARCHF8, MARCHF6, INHBA, EGR2, SDHAF4, KANSL1, AGBL2, HSD11B1, KMT2C, SOBP, CXCL1, ITGA9, RAP2C, TYROBP, PRKCSH, CEP152, INCENP, VMA12, TMEM116, NTN1, BTD, PCMTD1, MRPL33, ARVCF, PDHA1, CTBS, CD1C, CCNG2, CKB, PLA2G12A, SORL1, PDCD4, HES7, MBD2, CBL, AARS2, USP4, USP46, LMNA

Column: 41419_2018_332_MOESM6_ESM.xlsx-UPSTREAM_REGULATORS-Upstream_Regulator
Caption: and Dex co-treatment resulted in 190 (142 upregulated, 48 downregulated) differentially expressed genes (Table **S5**)  Supplemental Table S5
Genes (251): RNASE1, IL27, IL18, HMGB1, C5AR1, NDRG1, NOTCH1, IL1B, NODAL, PHIP, ETV7, TGFBR1, FAS, MYD88, TLR4, GNAI3, ADAM19, ELANE, ADORA2A, STK40, TYROBP, PSMD6, RPS15, MYC, JUN, PTPRE, ADA, MMP10, BTG2, RGS1, VIPR1, CFB, TNFSF14, RANBP9, RNF144B, TNF, TNFSF15, TRAF6, GAS7, CCND3, BDNF, RAPGEF4, CLEC4M, ERO1A, ATN1, CD86, IRF3, SPI1, BRD4, S100A6, IL5, DPP4, SHH, CD40LG, EGR1, MVP, SENP8, PRKCI, ZNF140, FGF1, ITGAX, SPP1, C3AR1, BRIP1, PSMA2, RNASE2, CREBZF, SQSTM1, IL13, SCARB1, GLI1, IL17A, RPS5, LCN2, AIMP1, TBK1, RARRES1, ADCYAP1, ID3, CD40, IL36R, GNRH1, MARCHF3, IGF2BP2, WWTR1, FCGR2A, PSMC5, TGM2, MSX2, NRTN, ARRB2, CSF3, TIRAP, LEF1, ITGB2, AHNAK, MSRA, TGFB2, GCK, ADIPOQ, MET, CCNG1, TBX6, BCL6, FCGR2B, SASH1, LY96, PGR, STAT6, KIT, AKNA, NR1H3, FECH, EP300, PES1, FOLR1, AGTRAP, IL10, RETN, N4BP1, APP, GFRA2, JAG2, SP1, DOCK8, IL33, MAP3K14, TP73, ZKSCAN3, NFKBIB, TREM2, CCL5, OSCAR, CCR2, CCL11, ASB9, APOE, CREBBP, STAT1, RPL35A, TNFSF12, PTX3, WNT5A, NEUROG1, ADORA3, SELPLG, EGF, PIK3R1, IL7, HMOX1, RPS12, ZNF24, CFH, TREM1, TAF4B, IL6, TNFSF13B, RPS18, IL1RN, PTCHD4, ERBB3, FMR1, PAEP, PSMC4, ENPP1, IL22, FBXL17, KDM1A, ESR2, NFKBIA, IGF1, TRADD, RASSF1, TLR2, STAT5A, IGF2, C5, IL4, RC3H1, CSF1, RORA, IL17F, GAPDH, PRKAA2, BTK, CD1D, OSM, TXN, PRKAA1, KLF2, IL36B, LFNG, SRRT, IL2, MYOC, RARA, TGIF1, RPL12, SDHA, RELA, RPLP2, AXIN1, RPS11, MC3R, RUNX1T1, ACTL6A, BACH1, MAT2B, TNFSF11, KRAS, INHBC, LEP, MNT, AHR, HP, IL15, DEFB1, PAX7, NGF, IL1A, CYP27A1, SELP, TET2, RIPK1, CEBPB, DGCR8, OSBP, MBTD1, NAMPT, SAMSN1, DUSP1, GLI2, PIK3CD, INHA, IL3, CAMP, ING2, CCL4, CEBPA, APCS, MIF, CSF2, HOXC8, TMEM123, KLRC2, IFNG, DKK2, IL21, MAT2A, IDO1, CYP27B1

Column: 41419_2018_332_MOESM2_ESM.xlsx-GENE_LIST-Symbol
Caption: found 685 differentially expressed genes, with 183 upregulated genes and 502 downregulated genes (Table **S1**)  Supplemental Table S1
Genes (663): PKIB, CNBD1, DUSP19, CD28, PXN, STXBP4, LAMP1, PITPNC1, OPCML, IDO2, H4C16, PPARD, RBM41, CHD7, FAT3, ASS1, SNX25, RUNX1, SPOCD1, ZBTB16, BMPR1A, TRIM7, CEP76, RBBP4, GRK5, NR4A3, CDH4, MEP1B, TNRC6A, ARHGAP25, SH3D19, ZBTB33, OPALIN, C6, AFG2A, CC2D1B, USP18, KLHL18, GCLC, GCOM1, COL27A1, MPZL3, CLEC4A, LTB4R2, NUP160, PON1, OLIG1, SYNM, SENP6, COL14A1, ASPHD2, TMEM45B, S100B, MACROD2, LIFR, MNS1, HLA-DOA, PIF1, AGPAT4, LMBRD2, PDK4, DPYSL3, DENND2A, PPM1K, CATSPERB, UBALD2, SMAD9, HLA-DRB3, CDC14B, GPR68, CD36, PRSS22, RBBP9, SLC1A3, PAX4, EPG5, SLC35F4, LY6H, DBF4, ALDH1A2, SPATS1, GIMAP1, B3GALT5, FLT1, PARD3B, SPN, HS3ST5, RUFY2, MAFG, IFT74, TSKU, SLC68A1, HECTD2, GPR137C, BCAT1, IPPK, ARHGEF1, CAMK2A, TLX3, OPRD1, HSPA4L, SLC11A1, GRM5, TLN2, ACSS3, OBSCN, ANGEL1, SYP, PHKA1, AQP3, EFCAB6, IFT56, ANXA3, COLQ, ZNF354C, CASP8, KCNJ12, GPR34, TRIM47, CCL17, TRIM58, ENPP2, TOP2A, HTR2B, MPP7, IRF5, ARHGAP44, ERRFI1, ZNF765, NME9, SLC9A6, DUSP5, MIER3, KCNRG, FBXO24, GJB5, YAE1, HK2, BRIP1, C1orf115, NBEAL2, MPPED1, TCF4, HLA-DQB2, TPBG, TACSTD2, MED14, PAWR, ABCD2, PMS2, CNR1, GLI2, NLGN1, SLITRK4, FAM185A, FGD5, SGIP1, ATXN7, WWOX, IFNLR1, VSIG4, CNEP1R1, LHFPL3, CISH, RYR1, FCRL2, MS4A6A, FHL2, FAM124A, GABRB3, CHST14, DENND5B, ZNF75D, HPCAL4, RNASE3, RHBDF2, TTC23, C9orf72, SYT11, ENTPD7, IL2RA, HOGA1, ACKR3, GNG3, FCN1, MAP6D1, ZNF599, RAMP2, ADORA3, ALOX5AP, VMO1, ZBTB44, H2AC16, PPP1R1C, TUBB2B, APC, CYGB, SLC13A5, SPIB, GPX7, SANBR, IGSF6, CBFA2T3, PIGZ, LEF1, ITPR3, NRG1, MTARC1, ASB17, PNMA1, RGS4, CMTM7, LRTOMT, DYRK3, HAS3, GSC2, HIP1, SERPINE2, BHMT2, RUVBL1, EXOC6B, NTN1, VGLL2, SIGLEC10, SEPTIN8, IL11RA, IL3RA, CDH22, JDP2, HLA-DQA1, ASB9, SETMAR, ADAM28, PDIA6, SETBP1, QKI, FRAS1, FUT9, IGF1, EIF3M, MEIOB, SPICE1, PIDD1, TNFAIP3, PRR15L, ARHGAP20, TMEM184A, ABCB4, RGS13, SPIRE1, ARHGEF15, DSC2, RDH13, KLHDC9, SREBF1, NLRC3, FLRT2, CLEC10A, NANP, EFHC1, NRP2, CARS1, PRAG1, CPA4, AFAP1L1, CDCA7L, IFNB1, HAT1, KLHL6, RNF32, TLR2, HLA-DQA2, SLC24A3, CDC5L, EBF1, KITLG, KLF17, PER1, NRP1, MFGE8, PRR14L, MAST4, LRP12, PPP1R11, RPAIN, SCN2B, OVOL1, CSDC2, LSM11, MYH15, ZNF667, HPR, EPHX1, ADGRE5, FCGBP, LGR4, ULK4, YPEL2, CEP41, SLC10A7, POC1B, SPAG6, TFPI, DCANP1, DPEP2, ERGIC1, RHOF, SNED1, HECW1, LDHB, SESN1, HLA-DRA, MAP3K6, ANKRD17, VCF2, SIAE, TSPAN6, EBF3, ASPA, DDIAS, ANGPT2, AMIGO1, RNASE4, VRK2, PRND, CLIC2, UGT2A1, AKR1D1, KCNN3, BCL9, WIPI1, MMP9, SOD2, ENAM, TOMM34, ZC3H13, SCN4B, HLA-DMB, PLD1, HAUS6, HIPK2, LRRK2, LRRTM2, HMMR, RAB6B, TMT1A, MARK4, PPIP5K1, PDGFC, MAPRE3, SERPINE1, IGFBP4, WWTR1, SYTL3, PLPP5, CPM, COQ8B, IZUMO4, FPR2, ATE1, GCAT, FRMD4A, MOB3B, EMP1, ZNF174, APLF, RUFY3, MS4A4A, COXFA4L3, FOXD4, HLA-DQB1, PLP2, POLR1F, UBE2D3, CAPN13, KPNA3, SCD5, ICAM5, CRABP1, CD163, RAB39B, DENND1B, CTAGE1, MAGOHB, RIMKLA, DZIP3, TNFSF15, H2AC15, PTPN4, OCRL, ZNF493, CRISPLD2, PLEKHA7, TCF7L2, MCF2, ABHD1, ADAMTS2, ZNF26, ANO4, SPC24, CCDC71L, SLC9A9, ETV1, FKBP1A, GUCA1A, AMPH, SPNS1, HRH1, ALOX15, PEX10, HLA-DPA1, ZNF597, JPH1, RADIL, METAP1, CDC42BPA, CEACAM6, POLK, PILRB, BCL2L13, ADAD1, GGT5, HLA-DRB1, GPR19, NTRK3, ATP5PB, CIRBP, COLEC12, RBM19, SEMA5A, ADGRA2, ZBTB46, DHCR7, GNAL, PARP15, LRP8, GLRA1, B4GALNT1, ST8SIA4, CEP162, PLAC1, KREMEN1, NELFB, PDE4DIP, PDS5A, IL4I1, GARNL3, CITED4, STAC, ITGA9, RGS1, GPR150, EGR2, BMP2, SALL2, TRMT2A, VAT1, SLC39A14, ZNF12, NOX1, FAM111A, ZFPM2, NUDT13, EPHA3, SH3GL1, TMEM169, EXD3, IL1R2, S1PR2, FCRL4, RAB7B, HSPB1, VPS26B, FOSL1, BIN1, P2RY8, TOLLIP, ATP6V0A4, PDZRN3, BCL11A, UBXN10, KIF21B, SAP30, XPNPEP2, FBXL16, HP, NFYC, ANKS1B, HSD11B1, TNFRSF21, MAMLD1, CD81, STYK1, SPOCK1, CHEK1, RBMXL2, PDP2, RUBCN, SHQ1, MIDEAS, NFIB, SLC12A2, VAMP1, PTPN3, ARL11, IRS2, ANKRD26, RNF220, TET1, TPM1, CALCA, ELOVL7, MAPK8IP3, POLR2A, C1orf162, MTSS1, FAH, CATSPERE, CCL13, FGF4, SUN1, PLOD2, ATP8B3, HESX1, KLHL7, LYRM4, NDRG2, PTGIR, FERMT1, NPAS2, CIITA, TCN2, MTTP, RNASE2, MECOM, PLA2G7, TRAM2, PEA15, FABP4, SUPT6H, SPATA18, CLEC7A, KCNS2, MTMR14, PARVA, NR2F2, RABL3, TRPV3, CD48, ZNF14, TPST1, SLC7A11, GPCPD1, HLA-DMA, STEAP4, SPARCL1, CD302, MPZL1, DENND2C, SLC30A5, NEURL3, COL25A1, INTU, TLR10, KRT1, SOX11, STAG1, SATB2, RNASE1, LTB, GPR6, SPOCK3, TBC1D16, RSRC1, LTN1, XPO6, MYBL1, BMP8A, PRMT2IP, IFT22, STK11IP, BLM, CCR4, DAPP1, CFAP43, ADORA2A, PCNX2, GAS2L3, CDC42EP1, DHRS2, METTL25, LMTK1, PACS1, RECQL4, ZPBP2, ODF1, PDSS1, PPM1E, TMEM17, TYRO3, NCAM2, SLAMF7, CRELD2, EMP2, STK38L, JPH3, LRRC20, ANKRD33B, HLA-DPB1, BARX1, AQP8, RFTN1, CKB, CDH26, LAYN, TGFBR3, TAPBP, TMEM232, HLA-DRB5, PPIC, KRT7, MERTK, SLC6A14, TRAF3IP2, CEMIP, TRAPPC3L, RBP7, LVRN, ALDH1L2, KRTCAP3, SOCS3, HLA-DRB4, NIPAL3, LGR6, PAPOLB, SLC2A6, OGA, PKD2L1, BACH1, CST1, GRIN2A, TIPE1, LRP11, DPPA4, COL17A1, KIAA0040, TICRR, PDE6G, SLC25A37, IL12A, TXNDC16, PCDHB8, KALRN, GPLD1, IL1RN, WNK3, FUZ, COL5A1, ALOX15B, FCGR2B, IL17RD, CRB1, ALCAM

Column: 41419_2018_332_MOESM2_ESM.xlsx-UPSTREAM_REGULATORS-Upstream_Regulator
Caption: found 685 differentially expressed genes, with 183 upregulated genes and 502 downregulated genes (Table **S1**)  Supplemental Table S1
Genes (111): SIRT1, ASXL1, CTCF, ISL1, PPARG, TAF10, POU2F2, RUNX1, CEBPA, BCL10, SNW1, SORL1, HOXD10, NFKBIA, CREBBP, HTT, GRB10, HIF1A, ASB9, KMT2A, PRAME, NOTCH1, GFI1B, FOXP3, YWHAE, RELA, STAT5B, DAXX, EGR4, RFX5, NR1D2, KLF2, BHLHE40, BRCA1, EZH2, RORC, BCL6, PRDM1, H1-3, KEAP1, PPARD, RAD21, MAPK12, STAT6, SPIC, EGR2, SOX4, ZNF668, SMAD5, SOX2, EZH1, REST, CYLD, CIITA, HOXC6, DLG1, ARX, RFXANK, ZBTB20, PROX1, CDK1, NFKB2, JUN, ESR2, NOCT, NFE2L2, CEBPB, ASH1L, NFYB, ATF1, L3MBTL1, NFKB1, ZBTB32, EPAS1, DNMT3A, STAT3, RFXAP, MED7, PARP2, SAP18, STAT1, SSBP1, SMC3, FBXW7, EP300, CBFB, CEBPE, SREBF1, TP53, STAT5A, SRF, SP1, SLC22A16, IRF9, CTNNB1, MED21, DEPDC1, MAFG, NEUROG3, NFYA, PRKCB, NFATC2, KMT5A, FOSL1, MED14, PHF6, DNMT3B, ZNF140, ESR1, ELK1, IRF6

Column: 41419_2018_332_MOESM3_ESM.xlsx-GENE_LIST-Symbol
Caption: treatment of monocytes resulted in 150 (90 upregulated, 60 downregulated) differentially expressed genes (Table **S2**)  Supplemental Table S2
Genes (144): NIBAN1, OAT, SLC7A11, PHLDA2, TREM1, SLC11A1, CRELD2, PLA2G12A, CCL24, FBP1, GLIPR2, NRG1, EVL, DHTKD1, SRXN1, FANCL, HIVEP3, DPAGT1, CLEC4D, CH25H, RGCC, TIPARP, NEMP1, IL19, CD209, IL1RN, THBS1, KMO, HMOX1, AQP3, CCL3L3, CD1E, AQP9, STAB1, ASMTL, SLAMF8, ITM2C, RAC2, IFT74, FRG1, ADA, NDUFC2, CXCL1, FHOD1, STK11IP, CXCL5, LAMP1, MEI1, CCL3, SOBP, MMP9, PECAM1, UPP1, THRAP3, SLC20A1, SIPA1L3, SLC3A2, RABL3, CEP97, MCEMP1, CDKN1C, HBEGF, POLR1F, MPP1, ATP5MC3, ELK3, IL1B, CXCR4, ASB7, FYB1, RFFL, ITGAX, ALDH2, HCAR3, PDLIM4, GSN, HSD11B1, TRIB3, SNAI3, SPP1, SERPINF1, CD40, IL7R, ACY3, PRR29, HTRA1, HMGB3, APBB1IP, SERPINA1, SORL1, TMEM158, MINK1, BACH1, TRIM22, AARS2, CD1B, CD163, KCNN4, EGR2, ATP1B1, FN1, CCR2, CCDC69, NRP1, CTSC, CCL17, CD1A, INHBA, TMED4, PAXBP1, FUCA1, HTRA4, GAPT, DNAJB5, ALOX5AP, IL3RA, CDKN1A, ATP1B2, RUNX1, TMEM121B, PDE1B, G0S2, CD1C, HIPK2, QPCT, HTRA2, ENC1, TOR3A, PTPRE, TACSTD2, IMPA2, LTB, SPN, ITGAM, ADAM19, MRC1, CD226, IL10RB, RCOR3, AGK, CDK5RAP2, TADA1, DECR1, CCND2

Column: 41419_2018_332_MOESM3_ESM.xlsx-UPSTREAM_REGULATORS-Upstream_Regulator
Caption: treatment of monocytes resulted in 150 (90 upregulated, 60 downregulated) differentially expressed genes (Table **S2**)  Supplemental Table S2
Genes (1053): PRSS8, ALOX5, ITGAM, AP2A2, ELF4, CTBP1, CREM, ANGPT2, CSNK1A1, ANKH, MAPK8, LILRB3, APOE, FADD, IL1R1, DHX8, IDO1, MST1, DEFB1, CASP3, TREM1, F3, PTEN, AKNA, STAT1, NDST2, IL15, RNF126, NFATC2, GJA1, DAGLA, PLPP3, TP53, CHI3L1, NCF1, CTSE, EGR2, WNT5A, FOXC1, ZBTB16, CYBA, SELPLG, FOXO6, TNFSF14, BID, IL22, DUSP5, IL27RA, IL5, ID3, SELP, DAPK1, LGALS9, AHNAK, SOCS6, C6, FOXO1, STK11, HMGA1, IL1RN, ALOX15, HAVCR2, MMP9, LPL, NPR1, NEDD4, RYBP, SELE, ELOA, TNFAIP3, CCL5, DDX5, LUM, KLF5, SCARB1, C1QTNF12, IL1B, REL, HEY1, GATA1, MAPK1, GBP2, MET, ELL, EZR, IL2, GADD45A, PTPMT1, AGTRAP, PRKCZ, PIM3, DEF6, NFKBIA, MYD88, SOD2, RYK, COL18A1, POU2F1, ITGA1, ANXA1, STX11, TLR4, ADM, MAML1, GAPDH, SYVN1, TET2, RUNX2, SOD1, CCNI, SP1, IL36RN, TNFRSF8, ETS1, RASSF1, SLC16A3, RAP1B, DNTTIP1, PRF1, CD44, ACTL6A, CXCR4, ADRB2, CD40LG, JADE1, ZBTB7A, ST8SIA1, RUNX3, S100A9, KLF7, TRPC1, NR1H3, NRF1, HES1, KRAS, THBD, ZFP36, INHBC, TGFB1, TRADD, RRM2B, TICAM1, TWIST1, RAP1A, PTAFR, JMY, BTRC, MAP3K8, B2M, GTF2I, EIF2AK1, VEGFA, HNRNPU, PRKCA, WDR82, ASGR1, PPP3CA, PRR13, RORA, ABL1, NR1H2, PHF2, BMPR2, ZKSCAN3, IRF7, EPM2A, SOX9, YEATS4, SOX2, TIRAP, CD14, MSRA, ADCYAP1, CAV1, ITGB8, COL2A1, ITGB1, CUX1, NLRP12, BECN1, ORM1, FLT1, PYCARD, FAS, PAX3, AHR, BRD7, PSMC5, IFNB1, NFKB1, CALCR, CARD11, FBXL12, IRF8, KRT14, CREB1, AFP, RNASEL, NR4A1, CD300LF, BACH1, CTH, NR3C1, PTPN2, SFRP1, FOS, RPL11, STK40, SLC29A1, EGLN1, KLF16, RUNX1, WRN, EHMT1, SRF, LCP2, OGA, SMARCA4, OLR1, CINP, GTF2B, CAMP, RNF2, NLRP3, SIGLEC11, TTC5, MAP2K3, IL4, HPGD, ITGA4, TNFRSF9, MBTD1, RAF1, CCN1, USF2, GPR84, CEACAM1, SKP2, MAP2K1, CLEC4M, DECR1, PURA, ALDH2, SQSTM1, IGF1, CHRM3, BRIP1, NOTCH1, MC3R, SYF2, PAK1, FOXP3, XIAP, FN1, JAK1, CCT5, EP300, ADAM17, PRKAA1, FANCC, HIC1, KLF1, ADORA2B, NSA2, HDAC3, L1CAM, CALR, EFNA1, GNAI3, PLCG1, PF4, ETS2, STAT5B, MCRS1, S100A4, ARAF, PMEPA1, DCN, PELI3, ADCY3, AGO4, ADIPOQ, FLT3LG, MAP2K6, RHOC, INSIG1, MAT2B, VHL, PSEN1, AHI1, CSF2RA, ACVRL1, TLR10, TP73, PLAUR, CLU, ITGAV, CCL11, PILRA, CD38, PIK3CD, CYLD, PTHLH, IFNG, PRKCE, DNAJB4, BDNF, NCOA3, IL36A, CDKN1A, NQO1, WWTR1, LAMA3, NF2, TSC2, TMEM123, ONECUT1, FST, LIF, GADD45G, SFTPD, B3GNT2, ERCC1, TRG, BRF1, GATA3, HPX, ITGAX, BTBD7, RARB, PTGER1, TAF4, IL17RA, THBS1, TAF4B, STAT3, JAG2, AGO3, CEBPE, S100A8, HES6, PTPN22, SMAD1, GDF2, EBF4, SLCO1B3, EIF3E, MED4, KRT5, COL3A1, ATF1, MTOR, BCL3, GRPR, ERBB4, H2AZ1, CD163, PSMA2, CD151, CARD8, ADGRF5, STAP2, EGF, MAP2K2, DOCK8, PDGFB, LGALS1, TIMP1, MYOC, RALA, SMAD4, TRAF6, SERPINF1, GFI1, RAPGEF4, TSPYL2, SPI1, F2R, SNW1, HNRNPK, APLN, CCL3, BRD4, CCL3L3, HOXA10, HGF, TWIST2, KHDRBS2, FOXO4, P2RX4, DESI2, MYO1C, RBM17, SHC1, DUSP6, CD200, CCR2, TNFSF13B, MSX2, CLEC7A, VIP, TNFSF10, ADORA1, DROSHA, SRCAP, ANXA5, HRAS, MYB, NFIC, USP42, CXCL2, MOV10L1, DDIT3, CEBPA, PRKG1, IL17B, ID1, COL5A1, TAT, GHRHR, ERBB3, PILRB, ADAM19, HUWE1, CDCA2, LCN2, NT5E, TNFRSF11A, FOSL1, BCL2, TLR7, THRB, TSC22D1, ARNT, IGF1R, JUNB, TFEB, NQO2, IRF5, NDRG1, EIF4G2, C5, S100A11, TNC, CFLAR, MTPN, TLR9, FGFR2, COP1, ZBTB8A, NEUROG1, TRIM33, IHH, RNF187, STAB1, F7, GAB2, GHR, RPL22, PLAT, TAB1, CASP8, GCNT1, ZNF148, HNRNPA2B1, IL9, UQCRFS1, PRKDC, ZFPM1, CXCL9, RLIM, SMARCC1, SALL2, MIF, DDB2, SLC13A1, ZFYVE16, MSX1, PTX3, CHD4, SELL, GNB2, MAPK14, JUND, MAT2A, PTPRJ, CBX2, IRF1, IL4R, AKT1, NASP, HOXA3, HTR7, AGER, IL19, CACNA1A, TGFB1I1, ZXDC, COL4A3, MAPK9, TNFSF15, MTBP, F12, CBX5, NR2F2, PRAME, PLK2, WT1, CD40, CCND3, PROX1, BTC, KLF2, CYP27B1, CD86, ELK1, IL32, JAK2, IL11RA, TNFSF11, TGFBR2, NLRC3, BCL11B, STAT5A, CTLA4, PRKAA2, KRT3, MED24, ECSIT, FCGR2B, CXCL12, LEF1, ATF4, RAC2, COL1A1, HP, RNASE1, PAK6, CEBPD, LPIN1, RPRD1A, HSP90B1, PYHIN1, FAAH, PRKCD, TRRAP, UBE3A, IL13, RGS10, IL1A, MTA1, SMARCB1, PTPRC, DUSP1, THRA, PLA2G2D, TGM2, CHRNA7, FES, TOPORS, MAPK13, ZBTB7B, TNFRSF1A, TGIF1, KIT, LTB4R, NOTCH3, CELA2A, SWAP70, PCLAF, MUC1, MAZ, MAP3K7, ASXL1, PTK2, NFKB2, AR, NFKBIB, CDKN1B, ZBTB17, TCF12, RRM2, DNASE2, BMP5, IBSP, KLF17, CXCL10, SREBF1, ESR1, TLR3, SH3KBP1, PTGS1, ATM, SPAG9, NSD2, EGFR, MERTK, TERT, CCL2, IFNAR1, RBM39, GIT1, PRKCQ, MUCL1, FGF16, IL21, DKK1, ARMC10, ACKR3, GALNT3, FGF1, FCER1G, FANCA, GLI2, HMGCR, CD8B, CHD3, PLAC8, ALB, NCOA2, CLEC11A, TFCP2, GAS7, MYC, NRG1, RNASE2, CREBBP, CDK9, DKK2, LCOR, VTN, ADRA1B, BCL2L11, IFIT2, TRPV4, CCR1, GPR34, ZBTB49, FOXO3, LGALS3, HMOX1, AXL, AGT, THSD4, ING3, KITLG, BAG4, ESR2, COL7A1, SPIB, EPO, JUN, GMNN, LEPR, MAPK3, CYP2C8, HBEGF, IFNGR1, PTGES, UBE2E1, ATP8A2, GNRH1, CXCL6, DUOX2, TGFA, RBPJ, IKBKB, ZBTB7C, ECT2, CLCA2, HIPK2, CAT, HIF1A, S100B, NAMPT, VIPR1, SMAD2, IKZF1, IL17C, SDHA, ZNF451, B4GALT1, PIAS2, CSF2RB, TLR5, BTG2, SOCS3, BCL2L1, KLF6, FH, CD209, INHBA, NHLRC1, AIMP1, PPP1R13B, PTGER2, NPM1, CLEC2D, PES1, NFE2L2, BRMS1, LYN, FHIT, MAP3K14, TMBIM1, PSMD10, TXNDC5, IRF3, C3AR1, RECK, TCP1, NR3C2, APP, CCL22, SBDS, IL11, CX3CL1, U2AF2, NODAL, C5AR1, SERPINE2, PPARA, LGALS8, CSF2, LDLR, CD164, ADORA2A, GJC1, UIMC1, IL17F, TGFB3, SPP1, BOP1, XDH, F2RL1, DLX3, CXXC1, RILP, KDM1A, PEX2, PIN1, ITGB2, GSTP1, HTT, PLK3, TNF, CSF1, IL10, FKBPL, FASLG, SYK, CD1D, CXCL8, BRAF, PKM, NLRC5, IRF4, PSMD6, CX3CR1, RNASEH2B, TYROBP, TOP3A, ERG, APOA1, TCF4, TAL1, RGS1, CMA1, SLC20A2, OSCAR, TSC22D3, FOSB, LIPA, CYP4A11, MDM2, PLK4, RUNX1T1, ERBB2, RFFL, SMAD7, TAGLN, ITGA5, HOXC8, GPSM3, RXRA, TAC1, PKD1, CSF1R, CTCF, GNL3L, THPO, N4BP2L2, ELANE, PRDM1, MMP2, PRKD1, PHIP, ALDH3A1, GABPA, LAMC1, TCF7L2, OSM, RARA, TBK1, EHMT2, BRD2, MSR1, RNF144B, CXCR3, FLOT1, MTA3, FGF2, PTGER4, GATA6, DDX1, CGGBP1, NAAA, KMT5A, CHUK, SGK1, IL18, STAT6, ILK, JAG1, SATB1, TREM2, CCL4, ABCG1, TNFRSF11B, MACROH2A1, ADORA3, SPHK1, MCOLN2, TLR8, CTSS, FGF13, TACC3, ZG16B, IL6, CDH2, ZNF350, ASXL2, RELB, ADAMTS9, IL33, LILRA2, TIMP3, FGF9, MAPKAPK2, PRKCB, LYZ, BMP7, AXIN1, LRP1, SLC7A11, ANKRD17, IL10RA, FBXO32, IL12A, PAEP, POLR2A, GTF3A, HNRNPAB, TYRO3, SOX4, NUAK1, TSLP, PGR, HMGA2, TRAF3IP2, ABCA1, WDR13, MATK, HNF1B, LRPAP1, BMP6, ZBTB5, UBP1, F2, PURB, PRPF19, RHOA, DDR1, DNASE1L3, ADA, PDPK1, ACVR2B, LETMD1, GNB1, CDT1, IL36B, PKIA, GLI1, RSU1, RNF31, BCL6, CDKN2A, NUP98, PECAM1, EGR1, KLF4, IGFBP7, FKBP1A, HMGB1, GAB1, EIF4E, ACER3, IGF2, GATA2, EZH2, ATG7, TFRC, FCGR1A, ZNF346, SMAD5, L3MBTL1, PTGIR, PODXL, LOXL2, RAPGEF3, PPARG, SASH1, RACGAP1, TGFB2, NLRP1, MAP3K5, ATF3, RC3H1, MRTFB, FBXL17, LEP, TNFRSF18, GNAS, ICAM1, IL15RA, FBN1, PTGS2, NGF, CSTB, TSC1, BIRC3, GPBP1, ING5, ESRRG, IL17A, NBEAL2, TGFBR1, NAB2, LBP, USP6, ING2, TXN, COPS8, VGLL3, RHOH, POLDIP3, CEBPB, NLN, RELA, DICER1, EBF2, SMAD3, SNAI2, HAS3, STAMBP, MRTFA, POU2F2, MAPK12, TNFSF12, SIGIRR, POPDC2, ACOX1, NOX4, NOD2, STING1, NTRK1, PROC, SYNM, IL25, PPP2CA, PGF, SAMSN1, EDN1, MMP1, IFNLR1, CCR5, SNAI1, ATN1, BLM, SRA1, NCOR1, GSK3B, PPM1B, IL7, ZNF24, CBFB, EID2, USP22, CD28, SIRT1, GALR2, AREG, PSMC4, KEAP1, CTNNB1, TLR2, ELAC2, GNAI2, SCIN, CXCL11, ENPP1, ITGB3, IL6R, RAC1, SRC, GALNT6, LTF, CXCL3, FOXM1, DDX17, TP63, FYN, NOS2, WNT3A, KDM6B, FCGR2A, BUB3, PLAU, PRKAR2A, IL27, SUCNR1, NOC2L, IFI16, MEIS1, TAS1R3, MVP, CD36, TXNIP, IL3, DPP4, LY75, IL36R, GFRA2, OGG1, CSF3, CTSG, INSR, BTK, PIK3R1, ID2, ING1, PPARD, ELN
